Paper: PMC10028846
Source: Rummagene, which extracts columns of genes from supplementary tables. Genes are given as human symbols even where the study used another organism, and not in the table's order.

Column: nihpp-2023.03.03.531029v2.pdf-2-RPL27A
Genes (6): GPR183 IRF8 ITGAX OLFM2 RAB31 SPINT2

Column: nihpp-2023.03.03.531029v2.pdf-2-IL2RB_ZCCHC11
Genes (5): BTG1 CD247 MRPL55 RPL37A RPS28

Column: nihpp-2023.03.03.531029v2.pdf-2-RPS18
Genes (5): CARS1 DSEL RPL21 RPL22 RPS25

Column: nihpp-2023.03.03.531029v2.pdf-4-Unnamed_3
Genes (6): CD3D CD69 FGFBP2 LEF1 MS4A1 PTPRCAP
